Paper: PMC8199274
Gene lists read by software from the paper's tables and supplementary files (Rummagene). Names were converted to human gene symbols, whatever the organism studied; row order is not kept.

Column: cancers-13-02709.nxml--Gene
Caption: both univariate and multivariate analyses of disease-free survival (DFS) and overall survival (OS) rates (**Table 1**)  Frequently mutated genes in oral cavity squamous cell carcinoma. Del indicates a deletion present in the gene being transcribed. Amp indicates an amplification in the geneTP53FAT1NOTCH1CASP8CDKN2APIK3CAHRASMUC5BLINC00273DNAH5MUC4FAT2KMT2BPLECRASA1SPENSYNE1CCND1 DelEGFR DelFGFR1 DelYAP1 DelCDKN2A AmpCDK6 AmpRICTOR AmpCNTN6 Amp
Genes (16): CDKN2A, NOTCH1, HRAS, FAT2, TP53, KMT2B, RASA1, SYNE1, PIK3CA, SPEN, CASP8, FAT1, PLEC, MUC5B, MUC4, DNAH5
